Source: Rummagene, which extracts columns of genes from supplementary tables. Genes are given as human symbols even where the study used another organism, and not in the table's order.

Genes (53): ACVR1, ADGRE2, ADGRG5, ALCAM, ALG10, ATP1B1, ATP2B1, ATP7A, BTN3A3, C1QBP, CD300LF, CD47, CD69, CD81, CNNM4, CPD, CTSG, CYBB, DAGLB, DSC2, DYSF, ELANE, EPHB3, FLT3, GGT5, GP1BA, GP1BB, HAVCR2, IL3RA, KIAA0319L, LRRC8D, MYOF, P2RX1, P2RX4, PLSCR1, PLXDC2, PTGFRN, RELL1, SCARF1, SIGLEC7, SIGLEC9, SLC16A1, SLC19A1, SLC26A6, SLC29A1, SLC2A1, SLC33A1, SLC7A6, SMPDL3B, SORT1, SUSD1, TMEM167A, TMX2
Column: 40364_2025_769_MOESM1_ESM.pdf-7-ADGRG1

Genes (32): ABCC1, ANO10, CD36, CD82, COMT, CSF2RA, EVI2B, FGG, FLOT1, GOT2, IL1RAP, ITPR2, JAM3, LAMP1, LMAN2, LNPEP, LRRC8C, MRC1, MRC2, NOTCH1, ORAI1, P2RY8, PLAUR, SCARB1, SLC16A7, SLC1A4, SLC39A6, STING1, TM9SF4, TRPV2, VNN1, VSIR
Column: 40364_2025_769_MOESM1_ESM.pdf-8-CD302

Paper: PMC11995633
